Gene lists read by software from the paper's tables and supplementary files (Rummagene). Names were converted to human gene symbols, whatever the organism studied; row order is not kept.

Genes (155): A2ML1 ABHD10 ACAA2 ACADVL ACAT1 ACSF2 ACTG1 AHNAK2 AKR1B1 ALDH1A1 ALDH1A3 ALPP ANXA2 ANXA4 ASS1 ATIC BCAM C3 CAP1 CAPN2 CHCHD6 CKMT1B CMBL COPG2 COPS7A CPNE3 CPPED1 CRYZ CTSC CUL4B DLAT DPYSL2 DUT EIF2AK2 EIF3J ERAP1 ETFA ETFB FABP5 FKBP4 FLNC FSCN1 GLDC GNPNAT1 GSTK1 H1-10 H1-2 H1-4 H2AC21 HDHD2 HIBCH HIKESHI HMGCS1 HSPD1 HTRA1 ICAM1 IFI35 IL18 IL1RN ITGA6 ITGB4 KRT13 KRT4 KRT5 KRT6A LACTB2 LAP3 LCP1 LGALS3 LMO7 LPIN1 MCM2 MCM4 MCM6 MCM7 MESD MPRIP MX1 NARS1 NASP NDRG1 NEDD4 NIBAN2 NME1 NMI NPEPPS NSF OAT PAFAH1B2 PDCD4 PDCD6 PDLIM5 PEPD PHGDH PIR PKM PLS1 PLS3 PPA1 PPCDC PPIB PRKRA PSAT1 PSMB5 PSMB6 PSMB8 PSMB9 PSME1 PSME2 RAB2A RAB6A RAI14 RCN1 RDX REXO2 RPAP1 RPL14 RSL1D1 RUVBL2 SAMHD1 SCRN1 SDCBP SDF2 SERPINB1 SERPINB5 SERPINH1 SMCHD1 SMCO3 SNX1 SOD2 SORD SRI SSBP1 STAT1 STAT2 SUB1 TAGLN TFG TFRC TNPO3 TP53 TP53I3 TPD52 TPM1 TRIM16 TRIM29 TUBB6 UACA UBE2H VPS13C VPS4B WARS1 YWHAZ ZC3H15 ZYX
Column: 10.1074_M116.061267_mcp.M116.061267-1.xlsx-S3_-_Significant_proteins-Gene_Name
Caption: Supplemental Data

Genes (214): ABLIM1 ADAR AHNAK AKAP11 AKAP12 ALPP ARHGEF35 ARHGEF5 ARL6IP4 ASPSCR1 ATXN2L BACC1 BAG3 BAG6 BAIAP2L1 BCLAF1 BIN1 BRD8 C1orf116 C2CD5 CAST CCDC6 CCDC86 CDC42EP3 CFL1 CHAMP1 COPB2 CRTC2 CRYBG2 CTNNA1 CTNNB1 CTTN DAXX DKC1 DMAP1 DTX3L EGFR EIF3G EIF3J EIF4ENIF1 EPN1 EPS15 EPS15L1 FAT1 FKBP15 FOXK2 G3BP1 G3BP2 GATAD2B GFPT1 GIGYF2 GORASP2 GTF2F1 H1-3 H1-4 H1-5 HCFC1 HDAC7 HDGF HNRNPA1 HNRNPA2B1 HNRNPC HNRNPDL HNRNPK HNRNPU HNRNPUL2 HSF1 HSP90AA1 HSP90AB1 IRF2BP2 IRS2 ITSN1 JPT1 JUND JUP KLC4 KRT13 KRT16 KRT19 KRT6A KRT7 LIG1 LIMA1 LIMCH1 LMNA LMO7 LRRFIP1 LRWD1 LSM12 MAP3K7 MAP4 MAPK1IP1L MARCKS MARCKSL1 MED1 MICALL1 MISP MYH9 NACA NAP1L4 NASP NCBP3 NCOA2 NCOA3 NDRG1 NEDD4L NELFB NHERF1 NHSL3 NIBAN2 NKAP NSUN2 NUCKS1 NUFIP2 NUMA1 NUMB NUP50 NUP98 OBSCN PA2G4 PABIR1 PABIR2 PAK2 PALM2AKAP2 PAXX PBDC1 PCM1 PDLIM2 PDS5B PGK1 PGM1 PHF10 PKN2 PKP3 PLEC PLIN3 PPP1R12A PPP1R13L PRKAR1A PROSER2 PRRC2A PTMA PTMS PUF60 PXN R3HDM2 RAB11FIP5 RAD23A RALY RAVER1 RBM25 RBM39 RGCC RPRD2 RPS3 RPTOR RRM2 RSL1D1 SACK1H SAMD1 SAMHD1 SBF2 SCAF1 SCRIB SEC16A SEPTIN9 SF1 SF3B2 SH3BP5L SNRNP200 SNTB2 SNX2 SON SORBS3 SOX15 SRF SRRM1 SRRM2 SRSF11 SRSF9 SSB SSH3 STMN1 STRIP1 SUMO1 TACC2 TCEAL3 TCOF1 TERF2 TERF2IP TFE3 TFPT THRAP3 TOM1 TP53BP1 TPI1 TPR TRAFD1 TRIM28 TRIM29 TXLNA TYW1 UBAP2L USP14 VSIG1 YAP1 ZC3H18 ZFYVE16 ZMYND8 ZNF181 ZNF185 ZNF579 ZNF687 ZRANB2
Column: 10.1074_M116.061267_mcp.M116.061267-1.xlsx-S6_-_Phosphopeptides_summary-Unnamed_6
Caption: Supplemental Data

Genes (46): AHNAK AKAP12 BAG3 CCDC6 CFL1 CTNNB1 CTTN EPN1 FOXK2 GFPT1 GIGYF2 H1-3 H1-4 H1-5 HDAC7 HSP90AB1 IRS2 ITSN1 JUND KRT13 LMO7 MISP NCOA3 NHERF1 NUCKS1 NUMA1 NUP50 PAXX PBDC1 PDLIM2 PGM1 PRRC2A PTMS RAVER1 RGCC RRM2 SEPTIN9 SOX15 SSB STMN1 SUMO1 TCOF1 TERF2IP TPI1 TRIM28 ZNF185
Column: 10.1074_M116.061267_mcp.M116.061267-1.xlsx-S7_-_Kinase_motif_analysis-Gene_Name
Caption: Supplemental Data

Genes (12): ATM CDK2 CSNK1E CSNK2A1 CSNK2A2 GSK3B MAPK10 MAPK8 PRKACB PRKCD PRKG1 RPS6KA1
Column: 10.1074_M116.061267_mcp.M116.061267-1.xlsx-S7_-_Kinase_motif_analysis-Kinase_Gene_NetworKIN; 10.1074_M116.061267_mcp.M116.061267-1.xlsx-S7_-_Kinase_motif_analysis-Kinase
Caption: Supplemental Data

Paper: PMC5383782
